Paper: PMC10132553
Gene lists read by software from the paper's tables and supplementary files (Rummagene). Names were converted to human gene symbols, whatever the organism studied; row order is not kept.

Column: pone.0284820.s002.xlsx-Extract_plusOnly_minusOnly-only_plus-list
Caption: PI = +1 and PI = -1 (GO term analysis and KEGG pathway analysis: **S2 File**)  GO term analysis and KEGG pathway analysis.The .xlsx file includes an archive of total six .xlsx files. The first three present GO term analysis results with unique genes in PI = +1, shared genes in PI = +1 and PI = -1, and unique genes in PI = -1, respectively. The next three consist of KEGG pathway analysis results with unique genes in PI = +1, shared genes in PI = +1 and PI = -1, and unique genes in PI = -1, respectively.(XLSX)  Click here for additional data file
Genes (1065): PEG3 TLR7 MOV10L1 SLC22A7 NECAB2 TNFSF15 RPL3L CGB5 GAGE1 SLC44A4 CPA6 LRIT2 TEAD4 CLIC6 CIDEA PLN DCAF4L1 PCDH20 LYZL2 VEGFC PTX4 FOXQ1 PDE5A SMIM9 OR51B2 EMB CRYM SLC22A8 BRINP1 SMCO1 CACNG1 NPFFR1 RDH16 ZSCAN1 GCG VGLL3 TLX3 RAPGEF4 C4BPA IRGC GH2 NT5E FCGBP SPDEF ALDH5A1 BCL2L15 RBM20 OR2A14 DLL1 GRIA2 NXF2 SERPINA10 CCR8 HS3ST5 TIFAB SCHIP1 CNDP1 SERPIND1 SPAG11B SPINK5 CTAGE15 USH2A PSG3 TAFA4 SYBU IL37 ADGRL3 KRT13 CCR10 TCEAL5 VSTM2A DBX2 PALM2AKAP2 WNT10A FAM25C SYCP2L CLDN19 NES CABP1 CRYBA1 HEPHL1 KCNV2 CPSF4L C20orf141 RPA4 IL22RA2 SMLR1 DDI2 MYO1H MMP13 PROZ REG3A RBPJL LVRN NRSN1 NEUROG3 KLK3 BNC1 RHO FCAMR NYAP1 ADAMTS19 GARIN1B ERVV-2 PLA2G4E TSHZ3 ACTL7A RIMS4 SYCP3 MAPK12 DMBT1 TMEM89 ACSBG2 GPR12 HCN4 GRIA3 MALL SELENOV HOXC12 CHRNA6 EYA4 CERS3 SPANXB1 CXCR3 MYOD1 FADS6 STC2 LRRC55 CYP2C8 TRHR MC5R FUT1 MCHR2 GOLGA6L1 GBX1 KIR2DL1 SLC18A1 SLC27A6 HRNR TMEM178A IAPP FGFR1 ACCSL CEL XAGE1B TBX10 TMTC1 MLXIPL ATP1B1 SLURP1 OIT3 TMEM132E MME CHD5 CREB5 PGA5 F9 DRD4 TCL1A MT1H ACTL8 KCNK7 TRIM2 LAD1 PLD5 SLC17A7 SPATA31G1 KCNMB4 GP2 BEND4 NHERF4 JCHAIN PRSS53 GPR21 ADCY5 NT5C1A BORCS8-MEF2B ZFC3H1 PCDH11Y HAO1 SLC22A13 CCDC198 MYF6 NRCAM WNT16 APOA4 TKTL2 AVPR1B KCNJ4 CYP3A43 BTBD17 HSPA2 ANXA8L1 SLC6A18 RSPO3 AQP3 GHRHR STRA8 TRIM10 FOLR1 DACH1 TMEM278 DIRAS1 NPPB SMPDL3B NTF3 NABP1 OR5P2 NCKAP5 CPA4 PNMA2 ACTL9 PNMA6A PDZRN4 TNFRSF17 ASB5 ZNF716 ISX MYH13 KLHDC8A TAS2R20 GABRA6 PGAP1 KDM4E ENAM CACNB2 AHRR ADGRB3 RLBP1 PIANP SRGAP1 CASP14 MYOG FAM151A KLRC4 RGSL1 PHLDB2 DGKG FBN3 WFIKKN1 GATA4 KLRF1 AADACL2 SNCB MLC1 RANBP3L DAZ1 SLC4A9 IGLL1 CYP4A11 TEX46 ARHGAP40 FTCD LAMP5 SYT12 GABRA4 KPRP PCDHB15 CST4 KRT25 SHCBP1L PHKG1 SDC1 FERMT2 HS6ST2 LILRA4 GOLGA6L2 IL1B UGT1A7 IFRD1 RUSC2 SULT1C4 LTB ARSF TRIM6-TRIM34 CCDC38 CD1E DOT1L FAM9B ICAM4 SPRR4 NOS1 NEURL2 KLK8 LY6G6C EBLN2 GJB1 TEX44 TAS2R5 EGR4 C2CD4B GOLGA8J HOGA1 SBSN ZG16 FIGLA ARX RBPMS2 C1QTNF12 GPM6A COX7B2 MCOLN3 WASF3 QRICH2 CLDN11 HES4 TUBA3E SSX4B CHIT1 HEY2 GPR173 AWAT2 PI3 MT1G DTNA RHCG GLYATL3 GALR1 C9orf153 COL20A1 CEACAM6 ABCA4 C9orf152 CD1C LRRTM4 PRM2 TRHDE ALPG SFRP1 TAS2R31 CXCL8 LYPD4 CLEC18C NPY1R PPARGC1A SLC26A3 CRABP1 CHRND ZNG1F LRRC31 SLC6A19 DLX3 PHOX2A TBX22 COL17A1 TMEFF2 SPANXA1 GNAT1 PRL PKD1L1 SSTR1 SLC17A8 NCR3LG1 ZNF648 LRRC24 SORCS2 HLA-DOA RHOXF2 GSTA5 PCK1 CEACAM19 KRT74 CXCL13 TRDN DST ACTL7B CIT AMY1A HABP2 ACSM6 PDE6C INKA2 NLRP5 INSYN2B BEGAIN RNASE10 SPACDR DPPA2 TP53TG5 PKIG UGT2B4 SCGB1C1 BARX2 HPX PDGFB ARTN STMN4 ALPI MSMB KLRC3 MUC19 TRPM6 HOXB4 HOXB5 C2orf80 KCNT2 RIT2 PCDHGA3 TCF15 OLIG2 FSHR GRIN2C KRT35 FRG2B CST2 AURKC DEPTOR GOLGA6A RHOXF2B COL11A2 TGIF2LX FAM222A GPR61 DGKE EPGN ASMT LAMA4 CDKN2D BOD1L2 EID3 UBQLN3 PDLIM3 TPTE LCE2C PRKAG3 SASH1 ADAM32 HPD DDX3Y SH3TC2 CALCA CLEC17A HOXD1 OR2B11 KCNIP2 MAFF MXD3 C5orf58 SYP CLDN24 TRIML1 PHGDH SOX1 GABARAPL1 LRAT CRYBB2 ALDH1A2 RAP1GAP MPP3 THRSP CHI3L1 TRO BTLA EMILIN3 LELP1 GPR152 ISLR2 KRT77 EPHA10 TNFRSF13B IQCF1 SPACA3 LRRC52 ALLC CDKL2 KCNN4 ADAM20 GNRH2 SPIB AGR3 ADGRA1 DNAJB4 GRK7 HMX1 ZNF728 HCAR3 ANKRD33 TBXT TMPRSS6 RAX2 HLA-DRB5 ERN2 NTSR2 HILPDA HSD17B3 ELAPOR1 AVP SLC25A47 H2AC19 NT5DC4 PODXL TRPM3 ADAD2 CC2D2B NOS2 REM2 GYS2 EVX2 ODF1 HAS3 TSSK2 SLC36A3 NTNG2 TREML4 SNCA MUCL1 PSG8 HGF NRARP DPY19L2 KALRN ITGB4 KRTAP11-1 RAB40AL GCK LEMD1 KRT4 IHO1 SPANXD H2AB3 GIP NKAIN3 ANKRD30B SLCO1B3 LIN28A MMP7 SLC39A5 DUSP15 MUC21 SPINK4 MGARP ART3 MYBPC2 SERPINA9 SPHKAP UGT1A10 BLK OR2H2 TAC1 CDH19 KRTAP3-2 LUZP2 RHD GAD2 ASB3 VCX FAM181B INSL4 TEX14 CRIP3 NAALAD2 PKD2L2 OR51I1 CPNE6 C10orf90 ADAMTS6 TRPC1 PSORS1C2 SLC60A1 UGT1A8 DPPA5 LHFPL4 CNTNAP3 ANKRD62 AQP12B ART1 OR2A42 CCDC166 CR2 AHCYL2 PRR35 PPFIBP1 GAST CFTR CD27 ADARB2 PAGE4 CBR1 ASGR2 SLC3A1 ANKRD34C DNAH17 PPP1R27 THBS1 LRP4 FAM217A ASB18 CFC1 XAGE1A LCE2D LCE1A LCN1 FLCN SKOR1 FNDC9 OR2AE1 SEMA3D KLK5 DCHS1 RNF182 GDF1 COL10A1 CDH20 PCP4L1 CTNNA3 TAS2R19 XDH ZIM2 GABRP KLF1 EMX2 RASL10B HJV ZNF729 CT45A3 HOXB2 PGPEP1L SYPL2 KRT75 FBXW10B SLC22A25 OTOS VWA2 CD19 MYH7B GDF6 MUC1 SMTNL1 HLA-DQA1 RNF17 DRICH1 PIGR LCE3D STAR MYBPC1 LYLDT1 EPHA4 MACF1 RGPD8 SPEM2 CFHR2 CIMAP1D ITGB6 PURG GPRC5C RETNLB TPH1 SSX5 LCE1B SPSB4 SPHK1 C9orf72 PLCH1 MPP2 GRIK5 GPR31 SUMO4 SGPP2 MS4A1 SDR9C7 MUC3A TRIM58 SP9 MAGEA11 ARL5C PRPH2 NBPF6 KRT9 TRIML2 HOXB3 PPT2 CIB4 AANAT OR2W3 PNPLA1 DCANP1 CCDC116 SEMA3F DOCK4 TMEM239 HAND2 WFDC2 CIMAP1A RARRES1 FAXC CSRP2 ATCAY DSC1 PSG5 SLC51B CHGB C11orf87 ZNF536 S1PR5 BFSP2 FGF19 CLEC4C SP6 SLC16A4 FZD9 B3GALT1 CLTRN KLF14 ITPKA IRX4 EN2 BCL2L14 HLA-DQB2 ASB15 NEUROD1 SLITRK3 KRT85 JAM3 SLC16A9 IL36G FUCA1 RNF152 OXGR1 SCGB2A2 PLA2G2C OR5P3 NEXMIF TFPI2 ENO3 MAGEA9B SLC17A4 AOC2 TBC1D3H HDGFL1 CCDC102B OBP2B STK32A LYG1 ELAVL3 COL23A1 AKT3 NPY2R HES5 APOF DEFA6 DNAJB8 ACOT12 CALML5 CYP2B6 TTLL8 TSKS HRG LIN7A R3HDML TFF2 HAP1 AGXT SPATS1 GLB1L3 FIGN UGT2B10 UNC5D GCGR BACH2 CYP2E1 REEP1 LTB4R2 DSG1 SCGB1D2 SPTB SULT1E1 KCNK5 GAGE2D ITGA5 POPDC1 KCNT1 SUSD4 GOLGA8F FOXN4 OR13A1 SLC34A2 ABCC12 PRSS56 ARHGAP36 GOLGA8G STARD4 MC2R FABP1 PPP1R17 CD79B SPANXC RHOXF1 CCDC54 USP53 LIPM ARR3 C10orf62 CCR7 MRGPRD RBMXL3 CPLX1 LTF EVX1 CCR6 KCNQ5 RNF113B KRT14 ULBP1 AKNAD1 MAGEB1 FDCSP GAGE2B PPP1R3A MFSD2B FNDC7 ZC3H11D IL12B MCF2L NANOS2 MYPN HRH2 SLC39A2 GPR26 LHX9 NRN1 GAL3ST3 SDHD ACTBL2 CCDC185 SNTG1 SEZ6L2 SH3GL2 DNAJC5G OR1J2 APCS WNT1 TRIM49C XKR6 COLEC10 ENC1 SH3RF3 DPEP3 COX6A2 LAMA5 ENTPD3 GREB1 SMCP SMTN CPLX3 NMNAT2 PKLR RNASE7 FGF23 CPB1 MYBPH PAPOLB TRIM48 ISM2 ASPRV1 TBC1D3B HOXA13 POLR2J2 UTY IGSF23 GP1BB CLSTN2 MS4A10 AFP SYNPR KCNG1 CCDC144A COL2A1 NXF2B SLC36A2 CITED4 ALK GPR39 DPP4 STEAP4 HUS1B OTOP2 RARRES2 FAM163B SPATA31F1 XG SPINK2 UACA CD1B FRMD1 PON3 ANKRD36 ELFN2 APOC3 SLC2A2 GPRIN2 SLCO1B1 HOXD12 CLEC18B AQP12A TTC14 GSG1 SLC22A1 LRRC53 RIMBP3C PHOSPHO1 RNF217 GAPDHS TMEM59L FGB TMEM92 LRRTM3 BEST2 NLRP13 ADGRF1 NODAL KL FOXP3 MAGEE2 LCE2A SPMIP9 PLD4 XKRX NEU4 TCF23 GTF2A1L CNTNAP3B PRODH2 SACK1C BPIFB6 CEACAM16 NIPAL4 NKD1 PTPN13 SLC7A9 ZIC3 SETBP1 PSG6 COXFA4L2 LRIT1 CNR2 AHSG PPP1R1B MATN1 MROH2A TPD52L3 LBP SCUBE2 OR56A3 OR2S2 FGA VSTM2B PRSS37 CD79A PON1 RELN ALDH8A1 GALR3 SEPTIN4 ATP2A1 DHRS7C SOST LCN15 ADCY10 TTLL7 HMGB4 CTAGE6 ABCC3 PRB4 HRC TRH FST ZNF750 ANGPTL8 MMD2 SPANXA2 OPTC XPR1 C9 ADORA1 S100B MPP4 PXT1 VPREB3 POMC ANKRD33B MUC17 PITX3 ANKRD22 KCNJ9 VSIG1 IP6K3 AMY1C ST8SIA3 NPSR1 KRTAP1-1 C1orf116 CPT1C CCN6 MSH4 CLEC18A PLA2G12B AMY1B UCN3 CYP8B1 CAPN9 ARSL ARMC12 GLT1D1 ENTREP2 ADAMTS16 ALOX12 CYP3A4 TSPYL6 GJC1 KCTD16 FAM25A SVOP CHRNB3 RELL2 NLRP8 ST6GALNAC1 PGK2 RFPL3 CCL15 SLC22A2 MUC2 COL4A6 TNP1 CSH2 NAT8 OR2A1 CRISP3 CDK11A GPRC5D FBXO17 LARP6 GARIN5B MEGF11 NYX NELL1 PAX7 ATP10B ADAM11 HBQ1 PLA2G2D ONECUT3 PDE6A MFAP5 KRT38 SCN3B PLA2G4D TNFRSF11B ASTL BEAN1 SLC7A14 TAF1L UMOD PHF21B UPK1A REC8 GOLGA6C SPRR2E PLA2G10 GABRA1 SPINK13 PYY PGLYRP3 DMRT2 AKAP12 UGT2A2

Column: pone.0284820.s002.xlsx-Extract_plusOnly_minusOnly-only_minus-list
Genes (1104): GDF5 ZFP69B AMDHD1 ARMCX4 CAVIN1 EMX1 KRT86 ZNF366 TACR1 SLC22A16 GATM PYCR1 H2AC4 MAP7 GUCY1A2 CFAP65 SHOX2 PSTPIP1 SFTA2 CLDN18 FRMPD1 SH3D19 TEKTIP1 KCNN2 RSRP1 PLCB2 SAGE1 CLCN6 MATCAP2 NACAD SLC2A1 PLA2G4F DDR2 PDZD2 SHOC1 STOML3 CCDC69 RACGAP1 SLC4A10 A2ML1 CPS1 GAS6 RUMY2 DEPDC1 ZDHHC11B H2AC15 CIMIP1 DIRAS2 ZNF124 TXNIP KNTC1 CEBPA PLSCR4 TRUB1 PABPC1L2A C1QTNF9 NISCH KCTD1 NPNT VASH1 ESPL1 EPOR TTC21A MAP2K6 PTPN20 COLEC11 WNT4 MUC20 NUP62CL MEGF6 ZNF486 H4C11 SAXO5 RERG PLEKHH1 SLC46A2 CD34 PRAM1 SFTPA2 SH3BP5 CLEC4G IGF2 CLCNKA MRNIP MDH1B WAS MGP DRP2 ARHGAP45 IL4R GARIN1A TMEM259 C1R PLCXD3 APOBEC3B SELENBP1 VAV3 PATL2 GGH DENND1B LNX1 CD33 ABCB11 OSBPL7 TSC22D3 SPATA12 SOX13 LRBA TGM2 H2AC14 STK31 GAS2L2 KCNAB2 ZFP36L2 NREP CCDC39 NRBP2 H3C8 WDR38 SRSF5 H2BC5 SLC8A3 DLC1 EDN3 HYAL1 ZNF573 ZPLD1 ADRB2 OPCML NRN1L NTRK1 DZIP1L SORBS3 CBLC LAMC2 NRG3 PTN BTBD16 LHX2 GALNT13 ABCA7 SLC22A31 SLITRK6 CD93 RNF166 DLX2 CENPW ZEB1 IMPG1 TCHH FERMT1 GRIP1 CENATAC OMD ZNF385D JDP2 MT1E RASL11B CHURC1-FNTB COL6A1 WNT9B DEPDC1B NLGN4X GOLGA8S C22orf15 SHFL KCNF1 NIPSNAP1 GRHL3 CADM4 SLC27A3 FAM167B ADAMDEC1 ODAD1 CXCL2 GATA6 PFN2 CTSV VSTM1 TNFRSF14 TMEM14A UCHL1 LRIT3 PLS1 DYSF CDK5R2 DPEP2 COL6A2 RAC3 TET1 ADGRD1 ADORA2A TBX21 CLGN SIRPB1 PREX1 DNAH11 ZNF80 ASB2 SP4 CDK15 PALM PLOD2 DRC3 JAML TRPA1 TNFSF12 RBBP8 PCDHB11 UBE2S ZNF460 GOLGA6L4 TREML1 TNFSF14 INSYN2A VGF HOXD9 N4BP2L1 C3orf49 HSD17B6 DUSP2 APOBEC4 SLC2A12 CDK5R1 MYOZ1 GPR158 MAN2A2 H1-2 PTGER4 SMC2 FMNL1 FCN2 CELF3 ACSL1 H2BC1 COMP UBA7 MYL5 TNNI2 ZAP70 YBX2 TAL2 AVPR1A GOLGA8R LMOD3 DCDC2B CSRP1 GFRA1 ARHGEF1 CLEC14A ZSCAN23 PHYKPL ZBTB41 PLA2G4C EFEMP2 DAPK2 ALOX5AP FITM1 SPAST FZD3 IGSF11 MAP1LC3C FKBP5 TNFRSF1B HLA-E NICN1 C8orf34 NLN ODC1 SCARF1 GMFG WFDC12 PRPS2 ATRNL1 ENTREP1 CNTNAP2 ADGRA2 LGALS7B GRAP2 CD163 PPP1R12B SCG2 GPR22 H4C13 COLQ PKD1 ZBTB47 VWF ACSBG1 RUMY4 DNAJC22 FRMPD2 WDR97 NUDT11 HBEGF SLC25A15 ZNF662 TNFRSF6B KIRREL2 MAT1A TNNI3 ZACN CCDC3 BOC LGR4 FRMD5 PODXL2 SCAND3 CHML LRP2BP SULT1B1 CFAP410 RHOBTB2 TXNRD1 POPDC2 ENGASE CXADR EYA2 ADAMTS13 RBMS2 DNAH10 PPM1F MIXL1 PROM1 CRYBG2 TGIF2-RAB5IF DHH CARMIL3 SLC25A29 DTHD1 ARRDC2 PTCRA IL16 CFHR3 CCDC180 SLC5A3 ECM2 VAMP2 GGTLC2 ZNF333 KLF8 CCDC138 KIAA0040 PTGFR UNC13A TMEM145 ALOX5 RSPH10B H3C11 C12orf71 EYS PTGDS ARHGAP31 RTN4RL2 KLHL6 SLC25A21 SCN2B H4C1 TMPRSS11A CFAP61 C2CD4D H1-1 NPEPL1 PRICKLE4 MYT1 TTYH1 SLC9A7 FRMD3 SERPINA1 B4GALNT1 CFAP73 NANOS3 EIF4E1B PTGER1 KRT83 FANCB DNAI1 VSTM4 MYLK RET MGAT5B PDCL2 NUPR2 EDAR TRABD2B PGAM2 ICAM5 CST7 MUCL3 GIMAP1 SIGLEC11 CATIP CDC25C PID1 RBMS3 SCNN1D H1-4 S100Z DAZL H1-6 LMX1B SV2A ECHDC2 FLACC1 HOOK1 FAXDC2 NALF2 THBD ICAM2 SYNPO CASTOR2 ADGRE1 CDCA3 GNG8 RHBDF1 DAB2 NKAPL EMILIN1 RIN3 ABCA13 HPGDS TDRD5 IL4I1 RNPC3 ARHGEF17 CDH2 MED12L GNG11 CYGB C5AR1 OLFML1 LARGE2 NAALADL1 CXCL1 EDARADD NBEAL2 CALR3 SAXO4 MATK QRFPR FAM156B CAVIN2 KCNS2 PER1 SYT7 FBXO39 TESMIN RRM2 ZNF676 MGAT3 SFTPB FES ST6GALNAC6 GIPR FHOD1 CES4A CEND1 SMOC1 S1PR4 TMED6 SLC22A11 CHST5 TNFRSF9 H1-5 SLC25A48 PNPLA2 FXYD7 RABL2A FGD3 GSAP CCDC9B CFAP91 ZDHHC20 MAL FLT3LG NR2F1 CMYA5 MIA2 CST5 FOXE3 SCAMP5 GABBR2 KLK1 NOTUM IRAG1 INKA1 RCOR2 IL13 H3C3 AGRP FOXA3 PDLIM7 SPATA46 NPIPB3 H3C10 DCK DSC2 DELE1 ANO4 OR7D2 EDN1 MYRF IFITM2 SDHAF3 TWIST1 RFC4 EPCAM ACKR4 TROAP CHRNG CDK6 SH3TC1 SYT15 LMTK1 BSN AREG LRCH4 TICRR SLC24A2 CNTNAP1 CIMAP1B ANKRD29 CARD9 NTMT2 TMEM273 MEGF10 PPP1R12C SSX2IP NCF4 GLRA3 TMEM150B SESN1 YJU2B CLDN14 SCARA3 SHROOM4 BTBD18 EPB42 CFAP46 CIMIP6 NRIP3 EN1 C1QTNF3 GABRG3 H2BC26 IL7R TNS1 UBQLNL SYCP2 VSIG4 NCAN PLK3 GIMAP6 SERPING1 RSPH10B2 SERPINA3 UGT8 PRF1 TP63 C10orf95 GPR83 PILRB HDAC7 KLHL33 PTH2R PRC1 CCL17 KCNMB1 EMP2 ASPHD1 BHMT IL11RA DUSP8 NCR3 CXXC4 CDKN1A ZNF711 PML NFKBIZ CBX7 PCDHB6 MZF1 EBF4 MAP10 ARHGEF40 H4C8 SPON2 MICALL2 KSR2 HPSE2 SPTBN2 ART4 CATSPERT ZNF483 PNCK LRRC39 TAS2R38 PLPP3 GAS7 ELN ADGB NLRP3 WDR62 ZMYND15 WDR76 SLC14A1 TUBGCP6 RHOV GABRB3 TECTA AKR1B10 C1orf162 EPHB6 SNED1 TNFSF11 SRSF12 FMOD PLA2G5 FBXL7 JCAD SLC6A13 NPAS3 EXD3 ZNF280B GP1BA CCL14 NUP210L GIPC3 TTC16 INPP5D FLYWCH1 LGALS12 DDC RPL10L RASGRF1 PRR33 CFAP161 NXPH4 SLC25A28 PHLDB1 C16orf86 BMAL2 SLC29A4 EZH1 APOL3 EIF4EBP1 CAMTA2 DAAM2 ARHGEF6 PLEKHG6 LRRC36 ZMAT1 AQP4 TDRD10 WFS1 CCL19 SBK1 NGFR TTLL10 DUSP1 ZNF695 GABRE FHIP2B CCSER1 SYTL4 TBC1D10C DSG2 KANK2 CHKB CCDC73 H4C6 PPM1M CCL22 PPM1E LGI3 SPOCK2 PDLIM2 FBN2 ENPP1 ITIH1 MAPK15 SMARCD3 PDE8B NRXN2 FLI1 MEIOC BIN2 TMEM200B SLC35F1 TTLL9 CAVIN3 PKHD1 FFAR3 DOK3 ZNF540 H4C2 CALCOCO1 CHAC2 BSND GLUD2 DNAJC12 SCIN ANXA13 SLC9C2 PDGFRB CD69 FRRS1L PARP15 APOBR HOXC6 ABCA12 SPC24 H2BC13 CHI3L2 TAS2R3 STPG4 CDC20 CYTH4 IL1R1 TGFBR2 C1QTNF9B NMU KREMEN2 XRCC2 UNC79 SNAP91 CHST8 LYPLA1 SUSD2 ABHD17A RMI1 TEX26 ANXA8 SLC6A17 CALHM2 TTC29 LRRC7 CCDC85A MACROD2 RAB19 FGD5 IGIP SLC2A5 MYL11 COL27A1 TSPAN19 ACRV1 XKR7 CCDC7 CDC25A TOX3 NPC1L1 NIBAN3 SOCS3 LYL1 GJC2 ERC2 CSRNP1 VSIR SPESP1 STARD5 PLA2G4A LILRB1 HSPA4L GNL3L ANKRD9 HAVCR1 SPI1 GDPD1 CD248 ADGRV1 MCEMP1 RGS17 FAM3B DBH TIGD2 HAPLN1 NIPAL1 PCDH12 LILRA2 MS4A7 PABPC1L2B MEDAG ZBBX SHISA6 H2AC13 CD22 SLC6A1 TENM4 PTPN21 DIPK2B ZYX ZNF276 JUNB RYR3 EGFL6 CCDC88B KCNH1 H2BC15 NLRP2 PGM5 DRC7 TMEM163 PIP5K1B H4C3 TMEM266 SOX4 AGBL2 LRRC46 EPHB2 SLC16A1 TMEM45B CISH SOX11 RIPOR2 CDCA7L EHD2 SLC28A2 HDAC9 CLDN1 SELP AASS GJD3 LRRTM2 PIEZO2 CCL21 BCAN IGF2BP3 GAB3 MLKL ABTB1 ADAM23 TRIM67 BARX1 AGMO B4GALT6 ZNF492 PEAK3 PRKG1 C2orf72 METTL21C RIC3 PTPRM TMEM151B PCARE PRELID3B GJC3 APOBEC1 GRID1 IL3RA CAPN11 NHERF2 ZNF423 CEACAM4 ERCC6L DMRTC1 PTPRH EFEMP1 MAP3K3 MMP21 H2AC20 GPC2 STAC2 TMEM252 ACSM5 NME9 SH2D4B ADD2 CFAP47 DYNC1I1 GNMT PAPLN SLC9A5 CDKL4 LGALS4 RUMY1 TLCD4 PRR29 KCNJ10 DPYSL4 F8 CFHR4 AQP8 TP53TG3B H3C1 ADAMTSL2 TMPRSS11D ZNF860 BRI3BP CDKN1C DNAI3 PIK3R1 TPSD1 CX3CL1 WDR91 SPC25 C1orf74 TSPOAP1 NR2F2 PKMYT1 DKK2 ADGRE3 FIBCD1 TNFAIP3 LTC4S WNK3 H4C16 CCDC78 TRIM73 INPP5E EDA2R JAK3 ANGPT4 HLF PCDHGB7 RHPN2 ZBTB20 CADM3 TNF WTIP ADAMTS17 AP3B2 CFLAR IER2 SLC6A20 TNFSF18 AKNA ZEB2 CNNM1 RASA3 CD200R1L AKR1C2 ITM2A MYOM2 IFT70A IKZF3 CAMK2B EPPIN PLPP2 CLK4 TTBK1 CLEC12A APOB NIPSNAP2 COLGALT2 ADIRF CARD19 EFCAB12 RASAL3 KCNB1 H2AC17 CYP27C1 KRTAP5-9 MTMR7 MIB2 TSPAN7 CDKAL1 CYP46A1 ATF5 HECW1 CCDC150 HRCT1 SLX4IP CLIC5 MLNR FYN DCDC2 GRAPL CFAP57 ACER1 CRIPTO ZGLP1 TXK TUBB4A SLC12A2 TSPAN18 GAS2 SLC35D4 SLC16A2 RASSF6 GIMAP7 OSCAR C2CD4A ACAP1 PARVG RECQL4 ADRB3 CCDC152 PIEZO1 CASKIN1 KRT222 ADRA1B HPDL TAF7L TRIM74 DKKL1 TRIM22 AMH H2AC12 NPIPA5 GPD1 SERPINB10 PCSK5 PALMD HHLA2 PLCD1 ZCCHC24 ZNF589 H3C12 FOXS1 CASS4 SLC6A7 RBPMS ALPL ZNF737 MMP20 XAF1 NEIL1 JUN FGD2 CLEC2A GPBAR1 PRDM6 RGS4 TNNC1 FAM13C CCNL2 RBM5 ITIH5 APCDD1 ACTA2 H2AC11 GPR37L1 GLRX SLC12A4 ACCS IGSF9 POF1B GRIN3B ZNF805 FBXO32 TCIRG1 ZNF93 GRIA4 TMEM190 SLC39A6 HOXD8 NYAP2 GAP43 JPH4 FAS LSAMP MDGA1 ERICH5 SLC28A1 H3C6 TMEM156 TBC1D2B AMACR LPL CCDC13 HSD17B13 DNA2 DUSP9 SHC2 NXPE2 CDC20B PTK2B SOCS2 PAH CD164L2 MMP16 CFAP221 HEYL TOM1L2 H4C12 SLC23A3 FEN1 ART5 CYYR1 TRIM63 NDUFC2-KCTD14 SIX4 SLC47A2 RRAS KIF23 FPGT-TNNI3K KCNQ4 ALOX15B MMP28 LBX1 C1QTNF7 RALGPS2 GALNT18 MYO1F SLC2A6 ATF3 GRM4 RO60 CARD8 COL6A5 FOXF2 SLC25A37 PODN

Column: pone.0284820.s002.xlsx-Extract_plusOnly_minusOnly-both_plus_and_minus-list
Genes (1583): FBXW10 TCEAL6 GBX2 AKR1D1 A3GALT2 VGLL2 CEBPE HBZ MUSK ELOVL4 SCARF2 KRT20 RHOJ MGAT4C CALCRL MMRN1 RAX KCTD15 MS4A3 PSG4 ABCC8 DENND2A LIM2 KLK2 MUC7 TTC34 ASIC4 CYP1A2 LAMA2 GALNT16 CYP4Z1 CKM EMCN OLAH UPB1 HSPA1B CORO2B DENND3 TACR3 ZNF471 USP6 HBB TRIM7 PLP1 MAGEC3 RBP2 GAGE12I CYP2A7 TMPRSS11F RPH3A ACAD11 ACACB FAM209B H3C7 MPL MSRB3 XIRP2 MASP2 CLK1 ASIP AMY2A PDIA2 BCO2 CPA1 MAGEC1 ADAMTS15 ZC3H12A BEST1 SMIM3 VNN2 DUOXA1 ARMH1 ZFP36 IL25 ADGRG3 TCP11X2 TAS2R40 ACP7 KCNC2 POU5F2 OR5K2 ACTN2 CA1 RASSF1 GRIN2B SLITRK1 IGFBP6 GAL CLEC3B NXF3 FOLR3 ZNF83 OR6N1 MEP1B NDRG2 PATE2 RECK H1-3 GPRASP1 BOLL SOHLH1 LMAN1L MS4A6E SCN4B SNTG2 TNXB KCNH7 A2M GPM6B H1-7 FCGR3B PTPRB AFAP1L1 ZNF331 TAS2R50 CYP4F2 ARPP21 TG NKTR NRAP ZIC1 MROH7 SLCO1A2 AADACL4 S1PR3 CFAP100 CCBE1 TINAGL1 HYAL2 IL1A CHIA PPBP GRIK4 KIF1A GTSF1 F2RL3 MT1M CTSG CT45A5 ITGA2B CD207 MYH3 CSDC2 PKNOX2 AOX1 SPOCD1 SPX RIPOR1 AQP10 PTGIS NR1H4 SOFU1 HSPB3 PRKCE CYP3A7 SBSPON GFAP MAP3K8 CAB39L F7 SFTPD RNASE2 CA5A TRPC4 CTRB1 ARGLU1 ARHGEF15 LEAP2 KIR3DL1 DKK3 LSMEM1 PADI3 SLC30A8 PSG9 EGFL8 MAGEA3 MTNR1A FAM209A GALNT17 CA3 CAMP NPIPB5 KRTDAP CELA3A RSPO2 DEFA5 AZU1 THSD7B SLC10A2 SEL1L2 BEND2 DEFA1 PKHD1L1 SPAG8 ZNF280A CTSE LDB2 KCNJ12 GYPB CSPG4 IQCN PRR16 LSMEM2 SPINK1 SMIM18 PRRT2 OR56B1 SLC6A15 ADH1A SCG3 RD3 CRYGS P2RX2 NEGR1 GOLGA8H EXOC3L4 CABP5 LHFPL6 TSSK3 GP6 C20orf202 MKRN3 MAP3K6 SCTR NKX2-5 SCN1A ANKRD20A1 APBB3 TMEM196 PTPRD TRAPPC3L PLIN4 BMPER MYOCD FGFR4 ITGA7 SRPX PDE1C CLVS2 MEIS1 GLDN ANKDD1A PLAC9 FZD4 CPNE4 WNT11 CYP11B1 LILRA3 VAX1 RGN P2RX1 GOLGA8M ZIC4 NLRP11 CCN5 AGAP9 PIRT TAMALIN HTR2C FHL5 MYL7 MAGEA10 TAS2R13 MAP3K12 PGA3 COX7A1 RSPO1 SAMD4A MAMDC2 VWA5B1 SLFN14 TP53TG3D FAM229A OR1J1 SYCE1 S1PR1 CASQ1 PPDPFL ATP1B2 MAMDC4 OR2T8 TM4SF20 MYL2 PHYHIP COL5A3 SLC22A10 TTLL6 STON1 ABCA10 KCNA10 SLC24A4 DEFA4 MYLK4 MMP19 FIBIN CLDN5 NPR2 ARG1 MAGEA2 BTNL8 ABRA CCL2 PRG4 GOLGA8A RAMP3 NTNG1 LMCD1 KIF5C CACNA1H CT45A6 TBX4 INSL5 ADRA2C NPTX1 GPER1 CLEC4M CAMK2N1 IL22 SH2D1B GADD45B LCNL1 CELA2A ANKRD2 HOXA9 OR1F1 GATA5 LCE2B SELE KCNJ3 DLG4 TENT5B NR4A1 CTNND2 ANGPTL5 TBX3 ITLN1 INS BAAT STARD9 GNB3 DEFA1B BMP3 DPYSL5 CNRIP1 KLHL40 GLDC ITLN2 CDO1 GASK1A KCNH6 HBG1 NPIPB15 DPF1 H2AC21 CD300LD VWA5B2 HDC PMP22 CT55 HBE1 RGS9 ZDHHC19 LYG2 PNOC SEMA3G MUC5B PLEKHH2 PAGE5 MYBPHL HSD3B2 ZBTB16 CCM2L PRTN3 SOD3 NDRG4 NWD2 FLG ANGPTL1 C7 CRISPLD2 TEX19 ALPP HBM HLX TBC1D28 FOXG1 PIWIL2 SERPINA12 VWA3A MAPK11 BPI C16orf89 NPFFR2 SBK2 SCGB3A2 AOC3 HAS1 FCN1 YJEFN3 GFOD1 GOLGA8B SDR42E2 H2AC16 PROK2 DMRTC2 CCNL1 GABBR1 HMX2 GFI1B TAS2R43 CMTM5 FAM180A ATG16L2 EDNRB GP9 H3C13 SERPINE1 FAM9C OSR1 LILRB3 PCDHGC5 DACT3 GUCA2B CFAP74 CASP12 MUC8 GAB4 TCEAL7 FGL1 SEC31B BTBD19 DYTN RFX6 CFHR5 STATH POU3F3 GAL3ST2 CCL23 CTTNBP2 CDCP2 IQSEC3 CSNK1A1L H2BC14 NAA11 MYH7 FSD1 MYH1 NLRP1 GPR162 SLC6A16 PDGFRA PTGIR KLF4 IGSF10 ZFP42 PRR32 SMAD6 GOLGA8K SCML2 PYGM MAGEB6 CSAD LDB3 HIC1 KRT71 HSPB8 VCX3A SLC39A12 GPR82 SLC1A6 CHRM5 TNNT3 ADAM33 SLC26A8 RYR2 DMPK PCDH17 DLEC1 CALCB ACVRL1 MAG ARAP3 SSX2 CDH22 KLF2 CXCR2 DYNLT4 DND1 LAMB1 FCER1A ADAMTSL4 CDH23 SLC26A9 H2AC8 MSX1 CALN1 HOXA4 CXCR1 IGF2BP1 PDE6H ITGAX IFIT1B FAM156A OBSCN TMEM132D SLC25A34 TEX101 OR6K3 GRIA1 MLLT11 PROK1 PTH1R ASTN1 ROBO3 ZNF705A USP9Y FGF21 CAV1 SYCN MYO15B PRRT1 NTRK2 CLEC4D PF4 MFAP4 MAGEB16 GIMAP5 COX4I2 VIPR1 AGER CHRM3 IL31RA EBF1 OTOGL SLC12A1 LY6G5B SCUBE1 RASGRP2 ADH4 GYPC MAGEB2 TP53TG3C TBX18 SLIT3 POU3F2 HBA1 TPPP2 ADRA1A SCN2A SEMA6A ALKAL2 MUC6 ADGRG4 LINGO3 MAGEC2 FGFBP2 FAT3 LEPR KANK3 POTEF FSTL3 TAC3 CCDC74B SOX10 ERG EXOC3L1 PF4V1 TRPC3 GABRG2 PI16 TMPRSS5 RSPO4 GJA4 PHEX CRP GCNA EFCC1 C12orf56 S100A3 HELT SMTNL2 PEAK1 UBAP1L FAM153A TCF21 ACKR1 DUXA GABRR2 TRARG1 IL33R HAPLN2 DCAF4L2 SPEG RNASE3 DYNLT5 IGFN1 ADAMTS4 CACNA2D3 POPDC3 PGC CGA TSLP PRELP HSPB2 LRRC4B KDM5D KLHL10 BNIP5 PTPRQ LRRN3 PRSS1 RS1 PNLDC1 SPATC1 ITPRIP RIPOR3 RAB44 ABCG8 FGF10 CLEC1A VCX3B OSTN ST6GALNAC3 C1QTNF1 TSNAXIP1 LILRA5 PCDH15 MAGEA1 CNTNAP4 SULT2A1 DPRX PITPNM2 KLKB1 AFF2 LRRN4CL CACNG7 KRT2 CTAG1A ABI3BP DSCAM CDH6 ITIH4 NSG2 CARD18 SCML1 ADM ALS2CL SMYD1 SOX7 TGFB1I1 CHRNA4 LRRTM1 ERICH4 PLPPR1 LMOD2 SLC19A3 CACNA1C TNFAIP2 GALNT8 DEFB124 SST ROBO4 RAPSN INHBE CPLX2 DRGX ZBTB8B C10orf105 GABRA2 ARHGAP6 KCNH5 UPK3B PRAP1 KLF15 ZNF534 CTRB2 C2CD4C LCE5A ECSCR GNLY FCRLA ARHGEF25 LGR5 ATP1A2 HSD11B1 CD1A GLYATL1 TCAP ARHGAP9 SVEP1 OR52N4 LMX1A EQTN FAM107A FCAR INAFM1 HMCN2 ECRG4 PASD1 NOSTRIN SOX18 TRIM3 NBPF15 LTK SH3BP2 ALAS2 SSX1 RAMP2 NBPF4 MICU3 FCN3 ITGA8 SLC2A3 PRCD ELOA2 TMEM255B KRT72 MYZAP GDF2 CA10 RXFP1 CDH13 MMP27 MASP1 FMO2 SLC5A9 GARIN4 FHL1 LRFN5 CORO6 MS4A14 TRIM72 REG1B GPX3 GNG4 IFNK PNLIP OR1L8 C11orf91 GLYAT MYOT PAGE2B FGR SYNPO2 CLDND2 IL1R2 WDR72 AMER2 MYO7B ELANE MMP8 BEST4 PDE1B PRX SCN7A NLRP6 FAM187B SORBS1 ASIC3 TRMT9B FAM162B SLC5A4 MCAM DAB1 OVCH1 LKAAEAR1 RGR TNR CHRDL1 SAMD14 VSIG8 MT2A FXYD6 SLC6A4 RNF112 TSHB H2BC18 LILRB5 STAB1 PRG2 GPSM1 SNAP25 CLDN15 STXBP6 GLP2R CD5L DIO3 CXorf65 PRPH HOXA5 AMY2B INA TMEM88 PRSS57 LRRC71 NEXN GPC3 TF CCN1 SPTA1 FXYD1 SLC35G5 WNT2B RETN LAMC3 ZFP92 ABLIM3 CHRM2 CDH5 CACNG3 MAGEB17 BCL2A1 MGAM GRIK1 IL18RAP LIMS3 ADRB1 CPN1 RNASE13 RCVRN CASQ2 SH3GL3 CLDN2 SPNS2 EPB41L2 DUSP26 RD3L MACC1 STARD13 OTX2 SYNPO2L TMC2 HRH3 HOXD13 POTEG SLC5A10 BEX1 CLEC1B NPIPA3 GHR HSPA6 RERGL FCRL4 G6PC1 SCGB3A1 KRT32 APOA2 MMP25 C11orf21 UGT3A1 C1QTNF4 SNAI1 CAMKV ACSM2B SLC4A1 H3C2 NFE2 PEX5L CYP4A22 FFAR2 MAMLD1 ZMAT4 NPAP1 KCNC1 JMJD7-PLA2G4B DMRTC1B MYL1 PNISR SYT5 CBFA2T3 SGIP1 RBMXL2 LENG8 ARHGEF26 FGF7 KCNE1 NPPA AHSP SERPINB2 GRID2 ERICH6B CASR LCAT NPIPA7 ALB PRLHR OR2B6 FBLN5 CFAP157 TEK OR51B5 TIMP4 ZSCAN10 GDF10 ADM5 ITGA10 CTAG1B SOAT2 MYBPC3 CNN1 SLCO2A1 BCHE CAMK2A DCAF12L1 TBR1 SPMIP5 OPALIN LYVE1 HSPB7 CSRP3 TPH2 KLHL41 TAGLN3 SH2D3C VIPR2 S100A8 ANKRD1 KRT79 POU6F1 PANX3 CASKIN2 LILRB2 FMR1NB LGI1 SHISA7 ACTC1 TMOD1 KLRK1 MUC5AC FAM180B NKD2 TAS2R30 FAM110D ADAMTS10 ACTA1 SEM1 NNAT FLNC C2orf66 CSF3R DNAH12 VEGFD MYL3 SCRG1 ASPA TENM2 MYO18B PGR MSS51 YIPF7 RBM24 FGF2 PKDCC TMEM204 SLC5A12 EPX DDX25 NCAM1 KBTBD13 IFNA1 STARD8 AQP9 DEPP1 GOLGA8N KCNA5 BRICD5 SPRR1B DDX53 RAB3B GABRA3 EPHA6 LRTM3 DOCK6 ADRA1D H4C9 PTTG2 TMEM100 OR51B4 FEZ1 RASL10A MATCAP1 ANXA8L1 ENG KCNK17 GYPA SLC25A27 ADAMTS1 ENPP3 C1QL1 CDH18 UBXN11 SAP25 LCN6 ADCY4 NPDC1 APOA1 GSG1L CSMD3 TCHHL1 FBXO40 F2 ABCA6 RGCC GH1 PNMA5 CLPS ADH1B B3GAT2 HEATR9 ACTL6B ADCYAP1R1 MYOC PREX2 NFKBID PRDM9 TEX29 PLAGL1 RALYL LIPG S100A12 LIPN LY6G6D CACNA1S H4C4 HSPA1A LOXHD1 MYH11 CHRNB2 FGF17 SLCO4A1 VAMP1 DNAAF1 MEIOB TIMP3 TGFBR3 PLA2G4B ITIH3 SLC11A1 CYP3A5 MYT1L BMX G6PC2 GPR20 PDK4 C1QTNF2 PRIMA1 GATA1 IZUMO1 PRICKLE2 INSL6 CYP17A1 VIT NPIPA1 DOC2A TIPE3 NPFF SUCNR1 EPHA7 FPR2 OLFM4 AGAP6 LTB4R CD300E MICAL1 HOXD10 HBA2 RADIL ATP4A PCSK1 TBX2 GPR146 SYNGAP1 BCL6 PTPN5 H3C4 ENDOU SIM1 FUT9 MAGEA4 NEFM CLRN3 CHRNA9 GATA2 SIGLEC5 CNTNAP5 TARM1 PALD1 JPH2 STX11 ACADL C1QTNF8 FSTL5 RP1L1 SPARCL1 INSC FGF22 HTR3C TAS2R46 ALX1 GOLGA8T PEAR1 NPIPB4 FBLN1 PLA2G2A REM1 STXBP5L CAPN6 ADAMTS8 CHGA TSPAN32 INMT PRAME CYP4F12 SEMA6D NEB HOXB9 ANGPT1 STON1-GTF2A1L PPAN-P2RY11 TGM3 FFAR1 RUNDC3A DNAH1 SYT10 ATOH7 AKAP17A P2RY1 CYP4F3 ADAMTSL3 MYL4 S100A9 IVL IFFO1 CADM2 GSTM2 RNF122 HES7 PIK3R5 LIMS2 NPY5R CENPT CXCL14 HK3 RIPPLY2 H2BC3 ACSM2A ADAM2 PTGDR GPR15LG RBFOX3 TAGLN P2RX6 PAX5 MT1A FAM193B NTRK3 MPZ NAV3 ARID5A H2BC11 TMPRSS15 IL18R1 LRRC38 DUOX1 FLT4 TOGARAM2 CDH7 IRGM LRP1B TIE1 NRXN1 MOBP TGM1 FBP2 HOXA11 AGTR1 RBM6 RBM44 MXD1 ERVFRD-1 CTAG2 TCP11X1 OR1B1 CD300LG AJAP1 NEURL1 AKR1C4 SRY H2BC9 BRS3 MAGEA2B MYL9 SYDE1 LTBP4 MUSTN1 NKAIN2 XIRP1 PPP1R14A ACKR5 EGFL7 KRT34 GPR52 FCER2 PRM1 TNS2 CCDC141 RASIP1 DGKH TMEM240 TUBA3C SSTR4 LRTM2 LYPD2 NMUR1 SCN3A PTF1A SLN SGCG LIN28B IRAK3 SOSTDC1 NOTCH4 FER1L6 SRL TCEAL2 LY6G6F COL6A6 LMO2 NPR1 IL17B ADHFE1 SERTM1 CYP2A6 CEACAM3 MOCS1 DPP6 SHISA3 MLIP PCDH10 PDZD4 KCNJ13 SPATA22 MEOX2 AGPAT4 DCD PMP2 CNGB3 HSFY1 CSAG1 KIR2DL3 PAGE1 TSPYL2 ANO2 EZHIP HIGD1B MSLN SERPINI2 CRYAB GOLGA6B SRRM4 RUNX1T1 GIMAP8 GOLGA8O CARTPT SH2D5 RELT CYP1A1 NMRK2 NTSR1 OR8G5 CFP TMEM74B PPEF2 CALY DCN NMUR2 PGA4 RASL12 ADAMTS20 PLIN5 LILRA1 CLEC2L IRS4 RAPGEF3 KCNK9 RTKN2 ZNF99 ADARB1 MAGEA12 CER1 UNC45B FOXF1 HBG2 RASGRP4 TRIM9 OLFM3 PTPRN STIMATE-MUSTN1 ZNF560 TDRD12 SOX17 KIF17 TAL1 TLDC2 CRCT1 HOXD11 DES ADAMTS9 MOG FAM133A PRRT4 HYPK DNHD1 CFD KRT31 MAGEA6 CFAP70 NCR1 MAGEA8 CDH12 NOVA2 AKAP4 CLEC4E AQP5 CHRM1 CRNN ZDHHC22 MYCT1 ERMN PDZRN3 XPNPEP2 GNRH1 MRGPRF TBXA2R DGKB SLC5A11 GFPT2 CA4 C11orf96 TPSG1 NPIPB8 TPO AFF3 H2AC7 SYNE3 POTEE LGI4 FGF12 APOBEC3A CSF3 TMEM132C FSCN3 CCDC175 WNT3A CFAP69 A1CF MT1X GRK5 CTRL PALM2AKAP2 HPR HIF3A HBD ZNF556 UPK1B GABRR1 KCNK3 CPA2 ADIPOQ TTN TNNT2 SYNM SPDYC CCDC17 PLA1A COX8C CACNA1D ZNF98 PCDHGC4 CD36 MYH6 MRAP MMP23B ARHGEF10 ANGPTL3 BLID MEFV SGCA CSMD1 SCARA5 RGL4 RPGR CLEC12B CYP19A1 HSPB6 GCOM1 TPM2 CXCL3 FABP4 BMP10 VIP EFCAB8 NPIPB11 SHISA9 PPARGC1B GALNT15 CALB1 PAGE2 TBC1D26 NR4A3 MAGEA9 THSD1 GOLGA8Q VENTX ABCA9 RSPH6A CNTFR SLITRK2 PCDHGA12 MAN2C1 NFASC GPR17 UCP1 PTX3 PPP1R15A ANGPTL7 COL13A1 TWIST2 LIPF LCE1C TMPRSS11B GPR50 OGN NPIPA2 IGFBP1 FOXD1 MOGAT1 BEST3 SLC1A7 CCDC85B C1QL4 MAB21L2 MPO PCSK2 NDST4 TMEM235 SLC2A4 POTEM KRT1 TAF1C H4C5 NR1D1 YPEL4 MRGPRX3 HOXB8 PLIN1 TUB CTRC VWC2 SYT4 MYOZ2 BCL6B RAI2 FLG2 GALNT9 USHBP1 SEZ6 HOXA2 KCTD4 CELA2B TMSB15A PCDHGC3 CALML3 PDE2A DNASE1L3 VXN RIMS2 TBX5 BTNL3 ARC ESAM CELA3B OTC ONECUT1 KLF17 HEPACAM2 TP53TG3 JAM2 ACR ADGRL2 CMTM2 LCN10 GPIHBP1 RTL3 MYH10 MPIG6B LILRA6 EFNB1 SLIT2 LMOD1 NTN5 AMT PNMT CCK GPR4 MS4A4E NEBL CCL16 BTNL9 KLF9 RHAG POTEI IL15RA CAPN3 NAPSA TKTL1 NTS C14orf132 MYH2 HEMGN ADCYAP1 PRG3 CYP7A1 ACTG2 PABPN1L TECRL B3GNT6 KCNA4 RGS11 PGLYRP1 KPLCE HSFY2 FADS3 CTCFL IL12A FOXC2 TRIP10 C10orf67 EPAS1 PAQR9 UNC80 SLC30A10 DEFA3 SPRR2G G0S2 FEZF1 TUBB1 C14orf180 ABCA8 TOX2 ABCC2 SNX22 MSI1 KAZN SHANK3 SIN3B SIRPD WFDC1 LRRC32 KRT73 ASCL1 NPAS4 GABRQ F10 REG3G AKR1C8 HEPN1 REG1A GSTM5 MMRN2 TTLL3 CPO LINGO2 FPR1 IL6 INSM1 CAV3 NXPH3 HEPACAM H2BC17 HSPA12B PNLIPRP1 PADI4
